Gene lists read by software from the paper's tables and supplementary files (Rummagene). Names were converted to human gene symbols, whatever the organism studied; row order is not kept.

Genes (32): CTSD ACTN4 GOT1 ANXA2 VCAN DSP CNDP2 S100A1 APOA1 GLG1 AGT C3 CUBN CP FREM2 CTSZ CHI3L1 PYGL PDIA3 HBB ATRN LMNA COL12A1 L1CAM ABHD14B ATP5F1A TKT CAPN1 MME SERPINA1 ACY1 AZGP1
Column: v1.xml-Table_2-Gene_symbol

Genes (25): GLG1 ATP5F1A ENPP2 COL12A1 ABHD14B AZGP1 ACY1 L1CAM ATRN MME FREM2 CLEC3B COLEC12 TKT APOA1 CBR1 JUP PRDX5 DSG1 S100A1 PROZ GOT1 CHI3L1 C3 ACTN4
Column: v1.xml-Table_4-Gene_Symbol

Paper: PMC4780756
